Paper: PMC12770402
Gene lists read by software from the paper's tables and supplementary files (Rummagene). Names were converted to human gene symbols, whatever the organism studied; row order is not kept.

Column: 41598_2025_29651_MOESM1_ESM.docx-4-Primer
Genes (5): P4HA1, GAPDH, SPP1, ANGPTL4, NDRG1
